Paper: PMC12254719
Source: Rummagene, which extracts columns of genes from supplementary tables. Genes are given as human symbols even where the study used another organism, and not in the table's order.

Column: IUB-77-0.nxml-TABLE_1-Genes
Genes (9): ABCB1, ABCC1, CDH1, CDH2, CTNNB1, FN1, GAPDH, SMAD2, VIM
